Paper: PMC12024720
Source: Rummagene, which extracts columns of genes from supplementary tables. Genes are given as human symbols even where the study used another organism, and not in the table's order.

Column: biomedicines-13-00863.nxml-Table_A1-Gene_Name
Genes (13): ADAMTS2, ALOX15, BACH2, CCR3, FCER1A, GIMAP5, NR3C2, PID1, PLXDC1, RORC, SIGLEC8, SLC4A10, SMPD3

Column: biomedicines-13-00863.nxml-Table_A2-Gene_Name
Genes (12): ADAMTS2, CD177, GIMAP5, GRB10, IL1R2, KLF14, MAOA, NR3C2, OLAH, PID1, SLC4A4, TIMP4

Column: biomedicines-13-00863.nxml-Table_A3-Gene_Name
Genes (16): AGTR1, ALOX15, ANXA3, CD177, CYP19A1, EPB41L4B, FNDC5, IL23A, MCEMP1, MGAM, MYBPC2, PLD4, TDRD9, TIPE3, USP50, VWC2L

Column: biomedicines-13-00863.nxml-Table_5-Severity
Genes (9): CDH2, CXCL9, DUSP6, EPHA4, FGFR2, FLT3, IL13, IL4, KIT

Column: biomedicines-13-00863.nxml-Table_5-Outcome
Genes (7): ADRB2, FXN, MAF, NAA30, NFATC3, RHOH, ZC3H12D

Column: biomedicines-13-00863.nxml-Table_5-Cytokine_Storm
Genes (8): FLT3, ITGA2B, ITGB3, MAPK3, MMP2, MMP9, PPARG, PRL

Column: biomedicines-13-00863.nxml-Table_5-Unnamed_3
Genes (10): ADRB2, ERBB2, ESR1, ITK, MAPK8, NAA30, PRKCH, PRNP, SH3RF2, TRIM3

Column: biomedicines-13-00863.nxml-Table_5-Unnamed_5
Genes (5): ALOX15, CACNA1C, CNR2, FGFR2, IL4
